Paper: PMC6856704
Source: Rummagene, which extracts columns of genes from supplementary tables. Genes are given as human symbols even where the study used another organism, and not in the table's order.

Column: cjcr-31-5-771.nxml--Unnamed_1
Caption: **Supplementary Table S2**  List of top-27 gene markersGene symbolAccuracy rateGPIPLA2G2AIGFBP2EIF3BCOASYFXNSLC2A4UNGUNC13BFBXO9DNERSLC35B2LUC7LTIMM8ABSGPTPRMTUFMFARSAMTFP1RSAD1GBGT1IPPKFAM165BLINGO2MINK1PTGER3ADSSL1
Genes (27): ADSS1, BSG, COASY, DNER, EIF3B, FARSA, FBXO9, FXN, GBGT1, GPI, IGFBP2, IPPK, LINGO2, LUC7L, MINK1, MTFP1, PLA2G2A, PTGER3, PTPRM, RSAD1, SLC2A4, SLC35B2, SMIM11, TIMM8A, TUFM, UNC13B, UNG
